Paper: PMC8929094
Source: Rummagene, which extracts columns of genes from supplementary tables. Genes are given as human symbols even where the study used another organism, and not in the table's order.

Column: cimb-43-00104.nxml--Antibody
Caption: and was subsequently incubated with anti-CD9, anti-CD63, or anti-CD81 (Invitrogen, Carlsbad, CA, USA) (see **Table 1**)  List of antibodies used in this studyCD9CD63CD81MYOGMYOD
Genes (5): CD63, CD81, CD9, MYOD1, MYOG
